Gene lists read by software from the paper's tables and supplementary files (Rummagene). Names were converted to human gene symbols, whatever the organism studied; row order is not kept.

Genes (10): ATP5PF, F10, F11, F12, F2, F3, F5, F7, F8, F9
Column: metabolites-16-00007.nxml-Table_1-Fraction

Paper: PMC12843948
